Paper: PMC7859334
Gene lists read by software from the paper's tables and supplementary files (Rummagene). Names were converted to human gene symbols, whatever the organism studied; row order is not kept.

Column: fcell-08-606327.nxml--Parental_gene_symbol
Caption: within the PFI-related subnetwork. The basic characteristics of the 11 DE-circRNAs are shown in **Table 1**  Basic characteristics of the 11 differently expressed circRNAsC16orf62NUP214ARID1BNAGPAIL4RTNFRSF19C19orf18CASKWTIPKEAP1
Genes (10): IL4R, WTIP, VPS35L, ARID1B, CASK, NAGPA, NUP214, C19orf18, KEAP1, TNFRSF19
